Paper: PMC2852065
Gene lists read by software from the paper's tables and supplementary files (Rummagene). Names were converted to human gene symbols, whatever the organism studied; row order is not kept.

Column: IJPhS-70-71.nxml--Batch_Code
Caption: granules (30 g) of 30/100-mesh screen were collected and vacuum dried at 65° for **2**  FORMULATION AND EVALUATION OF BATCHES IN FULL FACTORIAL DESIGNF1F2F3F4F5F6F7F8F9Check point
Genes (7): F9, F3, ATP5PF, F2, F7, F8, F5
